Paper: PMC9809496
Gene lists read by software from the paper's tables and supplementary files (Rummagene). Names were converted to human gene symbols, whatever the organism studied; row order is not kept.

Column: AJA-24-633.nxml--Unnamed_0
Caption: C1C2C3C4C5C6
Genes (5): C2, C3, C4A, C5, C6
